Source: Rummagene, which extracts columns of genes from supplementary tables. Genes are given as human symbols even where the study used another organism, and not in the table's order.

Genes (8): DICER1 EIF1AX GNAS HRAS KRAS NRAS PTEN TSHR
Column: CEN-104-67.nxml-Table_1-Low_risk

Paper: PMC12669814
